Source: Rummagene, which extracts columns of genes from supplementary tables. Genes are given as human symbols even where the study used another organism, and not in the table's order.

Genes (52): AGA, VAPA, CCT4, AK8, ATP6AP2, DNAH2, CCDC116, PRSS50, CABYR, TDRD3, ACTRT2, CYLC1, PACRG, RSPH1, CYB5R1, QSOX1, SPATA31F3, LANCL2, PRKAR1A, ACSL6, YWHAZ, ACR, CPVL, BPIFA1, ROPN1L, CLU, NPPC, GEMIN6, IQCF1, SERPINA5, DNAH8, FNDC8, PGK2, AK7, SPAM1, IQCF2, SERPINE2, TIMP2, ACRBP, SPEM1, PRKAR1B, HSPA2, RSPH3, GLIPR1L1, DNAJB13, GLUL, VCP, SEPTIN12, LRRC74A, DPP7, DNASE1L3, CYLC2
Column: pr4c00910.nxml-2-gene_name

Genes (9): ATP5F1B, NDUFA13, EFHB, APOA2, DPY19L2, UQCR10, COX6C, PHB2, VRK3
Column: pr4c00910.nxml-3-gene_name; pr4c00910.nxml-5-gene_names

Genes (7): TIMP2, SERPINE2, NPPC, CYLC2, BPIFA1, CLU, DNASE1L3
Column: pr4c00910.nxml-4-gene_names

Paper: PMC12128097
